Paper: PMC13640712
Gene lists read by software from the paper's tables and supplementary files (Rummagene). Names were converted to human gene symbols, whatever the organism studied; row order is not kept.

Column: media-1.docx-0-Target_gene
Genes (8): GAPDH IL6 ACTB IL18 IL1B IL10 TNFSF15 TGFB2
